Paper: PMC12475290
Gene lists read by software from the paper's tables and supplementary files (Rummagene). Names were converted to human gene symbols, whatever the organism studied; row order is not kept.

Column: 41598_2025_Article_18897.nxml-Table_3-Gene
Genes (5): ADAM33, DPP10, NPSR1, PHF11, SPINK5
